Paper: PMC9892634
Source: Rummagene, which extracts columns of genes from supplementary tables. Genes are given as human symbols even where the study used another organism, and not in the table's order.

Column: DataSheet1.xlsx-s1-Unnamed_2
Caption: Click here for additional data file
Genes (34): AFM, AMBP, APOC3, ATP5F1B, C4BPA, CAPZA1, CKB, COL12A1, DAG1, EFEMP1, EMB, F12, F13A1, FASN, FBLN1, GALM, GSN, HNRNPK, KNG1, LMNA, MDH2, MPZ, NPC2, P4HB, PDE2A, PON1, PSMB6, PSMB7, RBP4, STIP1, TAF15, TPM1, TPM4, VIM

Column: DataSheet1.xlsx-s2-Unnamed_2
Caption: Click here for additional data file
Genes (12): C3, C4BPA, CAPZA1, CFI, DNA2, EMB, IGFBP5, NELL2, PSMB7, SNCA, STIP1, TCP1

Column: DataSheet1.xlsx-s3-Unnamed_2
Caption: Click here for additional data file
Genes (46): ACAT2, AFM, ANXA2, APLP2, APOC3, ATP5F1B, CAPZA1, COL3A1, DAG1, DKK3, EEF2, EFEMP1, EIF4A1, EMB, F13A1, FABP4, FABP5, FASN, FBLN1, GALM, GMFG, GSN, H1-2, HNRNPK, IGFBP5, LDHA, LMNA, MDH2, MYL6, NELL2, NPC2, OTUB1, P4HB, PCOLCE, PDE2A, PDIA3, PGLYRP1, RBP4, RPSA, S100A8, SELENBP1, SERPINH1, SH3BGRL, TAGLN2, TPM4, VIM

Column: DataSheet1.xlsx-s4-Unnamed_2
Caption: Click here for additional data file
Genes (56): A2M, AFM, AMBP, ANPEP, APOC3, BGN, C1S, C4BPA, C8A, CD44, CKB, COL11A1, COL12A1, COL5A2, CRYM, CSRP2, CTSB, DSTN, EFEMP1, EPB41, F12, F13A1, FASN, FBLN1, FMOD, GALM, HNRNPK, JPT2, KLKB1, KNG1, MBP, MPZ, NIT2, NPC2, P4HB, PDE2A, PDXP, PLG, PON1, POSTN, PPID, PRDX4, PSMA3, PSMB6, PSMB7, PSMC4, QDPR, RBP4, STIP1, STMN1, TAF15, TAGLN2, TPM1, TPM4, VIM, WARS1
